Paper: PMC7868109
Source: Rummagene, which extracts columns of genes from supplementary tables. Genes are given as human symbols even where the study used another organism, and not in the table's order.

Column: BCJ-478-463.nxml--HUGO_Name
Genes (5): SLC13A2, SLC13A5, SLC13A1, SLC13A4, SLC13A3
